Gene lists read by software from the paper's tables and supplementary files (Rummagene). Names were converted to human gene symbols, whatever the organism studied; row order is not kept.

Genes (26): MYO19 MTHFS PTPRK ADAMTS7 PIP4P2 GRM1 FOXL1 ZNF778 IL17C MUC16 SAMD3 PRSS3 PRAG1 PCDHB8 MTR SKIC8 ABHD18 DRC4 FER1L6 VNN2 CCN2 HBS1L ST20-MTHFS ATP2C2 FBXO30 DENND3
Column: 41413_2024_364_MOESM1_ESM.docx-0-HGNC_Symbol

Paper: PMC11484961
